Paper: PMC12775584
Source: Rummagene, which extracts columns of genes from supplementary tables. Genes are given as human symbols even where the study used another organism, and not in the table's order.

Column: CTM2-16-e70581.nxml-TABLE_1-Unnamed_0
Genes (11): TRUB2, PUS7L, PUS7, RPUSD2, PUS3, RPUSD1, RPUSD3, PUS10, PUS1, RPUSD4, TRUB1
